Gene lists read by software from the paper's tables and supplementary files (Rummagene). Names were converted to human gene symbols, whatever the organism studied; row order is not kept.

Genes (24): FOS RUNX3 WIF1 TP53 ZNF217 ZNF592 PTEN PRKAR1A SEMA6D SEMA4D NF2 GRB10 AKT2 BAP1 RET TWIST1 APC JUN RB1 GAB1 CDKN2A MYC CAPRIN1 PTCH1
Column: medscimonit-26-e920826.nxml--Gene_name
Caption: The known driver genes (**Table 4**)  Known driver genes of tumorsTP53WIF1NF2BRCA1/2PRKAR1AAPCPTCH1RB1PTENBAP1RUNX3CDKN2A/BP16GRB10ZNF217ZNF592GAB1FOSNotch1-4MYCJUNTWISTRETSEMA4DSEMA6DCAPRIN1AKT2

Paper: PMC7106971
